Paper: PMC11619777
Source: Rummagene, which extracts columns of genes from supplementary tables. Genes are given as human symbols even where the study used another organism, and not in the table's order.

Column: jem_20240010_tables1.xlsx-Sheet1-Protein
Genes (810): ACTR3 B3GALT6 SAMM50 DSP STAU1 FHL1 MYH10 EXOSC6 LPCAT1 RUVBL2 RPLP0 MTHFD1L PFKFB3 RNF2 SF3B2 PSMC3 TRMT1L TRIM26 MRPL37 UPF1 GOLGA2 HSP90AB1 SMARCA5 SRSF7 CTBP1 SAFB2 RNF113A SRSF11 EIF2B5 SKIC3 NOL9 EWSR1 HMGB1 FBL TIMM50 IPO7 PEF1 ACOT7 ALDH18A1 PSMC4 DGCR8 PRMT5 EEF1E1 PELP1 NPM1 RNF114 IDH3G RPS3A TUBB2B SAMHD1 FAM120B NAT10 SLU7 MCM7 MAP4K4 MRPL45 AQR SON RBBP6 MAP7 HNRNPF RRP8 ASNS ZCCHC3 RPL7A AAAS SPCS3 RPS3 HSP90AA1 PRPF8 EIF3D EIF2S2 NOSIP DDX54 SLC25A11 DHX15 LUC7L2 RACK1 ACOT9 DDX3X PDS5A CHMP4B PABPC1 ARF4 CP MATR3 YARS1 SNRPD3 MRPL47 RPL34 PSMA4 SCAF11 ECPAS CPSF2 UBA1 ZNF768 PPHLN1 CXXC1 CCT8 ATP5MF-PTCD1 CPSF7 ESYT2 LARP1 HNRNPUL2 AIFM1 RPS13 SUPT16H MRPL50 BAG2 MTERF3 TUFM RUVBL1 SSBP1 BSG CWC22 CD2BP2 SDHA GNL3L UQCRC2 PCNA RPS10 TOMM22 ARMCX3 HEATR3 ABCF2 NIPSNAP2 CCT7 MEPCE SRSF1 ZNF24 HOXA5 LYAR SUCLG1 RO60 CNBP NAF1 DNAAF5 SMPD4 PSIP1 RPL35A ACADSB DPM1 XRCC5 RPS11 BCLAF1 RBBP4 KRT5 FUS PDCD6 MYO1B EIF4A3 PRPF38B POTEE GAR1 CIRBP RPL13 AKAP8 TSLIG3B DCAF1 HNRNPDL DDX39A CEPT1 RFC4 EBNA1BP2 AGAP3 POLD1 RPS5 PDCD11 TNRC6A COPA SNRNP70 RPS14 KHDRBS3 SMC1A RELL1 MKRN2 PGRMC1 TUBAL3 DDX5 SUCLA2 SLC1A5 RPL6 STRAP CCDC47 VPS53 HNRNPH3 KRT1 RBM7 SART3 ZNF384 NUMA1 SNRPD2 RPL27 MYO1C DHX36 TOP1 CTCF EIF4G1 RPL14 MOV10 RBM25 FMR1 MAP7D1 TAB1 SNRNP40 DDX17 PYCR1 PRRC2C FIP1L1 PDHX SFXN1 SMN2 RPL7 SMC4 COIL DDX28 GNL2 PPIL4 ARPC2 NCAPH CDK5 SRRT SAP18 HERC5 RPL31 RBM5 NUP107 UQCRC1 TRA2A SRSF4 RPS12 SNX9 CDK11A HNRNPA2B1 DHX9 RPTOR IGF2BP1 SMC3 TOP2B AK4 GTF3C4 H1-4 NHP2 PFKP VCP SSR1 NOC3L MRPL15 ALDH7A1 CKAP5 YY1 HOXB9 VTN RPL23A SREK1 SNW1 LBR KPNA3 RPL17 UNC45A TNPO3 WDR77 GTPBP10 SLC25A3 RPS24 DRG1 COQ8A NUFIP2 XPO6 RNPC3 DLST SLTM KRT18 RBM4 RPS4X RPS2 MRPS9 CDK2 PSMD7 TAF15 CPSF4 NCAPD3 DNAJA3 AFG2B RPS19 RPS20 ACAD9 AARS2 DDX27 KRT8 PRKRA CEP170 NONO SEC16A NOP2 WDR6 RBM27 FBXW11 DDX1 RTCB EMD NFKB2 XPO1 TOP2A ALYREF RCC2 YBX1 GCN1 PSMD2 NELFCD MRPL24 SLC27A4 CPSF6 HNRNPU AIMP1 DDX41 NTPCR SLC25A5 PRPF19 MYO1D TRIP13 GTF3C2 LACTB MRPL38 TUT7 CCT2 DCUN1D5 RBM22 PGAM5 FAF2 NSUN5 ZNF638 INTS3 YWHAQ SRSF9 TCP1 HSPA8 UFL1 RBM4B AK6 KPNB1 LSM12 CAPZA1 CCAR2 SRSF5 RPLP2 VDAC2 DROSHA YBX3 ATP5F1A SF3B3 CHD2 MAT2A TBCD EPRS1 PRDX3 RPS25 RPL8 RSL1D1 H1-10 RPL29 HNRNPC IDH3B HYOU1 PRPF38A TRIP6 TP53 HNRNPM MSI1 HSPA1B COPB2 HACD3 WDR33 SNRPB HAX1 EIF4B RPL30 SNRNP48 STRBP EGLN1 ATXN2 WDR3 TIA1 TSLIG3A CLTC GLS XPO7 NUP205 IGF2BP2 PARS2 RHOT2 LIN28B SPEN EHD4 LMNB1 KHDRBS1 NDUFA10 HSPH1 ALDH3A2 EXOSC10 SCYL1 IPO9 TNPO1 PTBP1 STT3B RARS1 USO1 TRIM4 ARL1 DHX57 MKI67 FANCI KRT14 ACTR2 CAMSAP3 G3BP1 BUD31 RRP1 SFSWAP GIGYF2 DBN1 DHX38 RIC8A COASY ERLIN2 KIF22 MMS19 MRPS23 HSPA5 HNRNPAB IGF2BP3 CLPX UBR5 DDX21 H2BC18 RBM14 RPN2 ATP5F1B FBXO30 MYBBP1A VRK3 PCMT1 MAGT1 PABPC4 SLC25A4 TUBG1 CCT4 CIP2A CDC40 KRI1 TASOR C1orf167 NOP58 SLC3A2 ARPC5L ZNF326 SNRNP200 IRS4 MRPS7 THRAP3 RPL12 PSMD10 NKRF ARPC4 MAP2K2 PSMD8 STT3A MYL6 RPS9 TAMM41 TUBB UMPS AKAP17A H4C11 SERBP1 PPP1R10 NOB1 HELLS TEX10 SRPK2 UBE3C DDOST RCN1 RPLP1 KIF23 TBC1D15 LARS1 RPL32 PHGDH TIMM29 SHMT2 WDR18 FLG2 PRKDC U2AF2 DDX46 RRS1 MCM3 G3BP2 ABLIM1 NDUFS1 RPL3 LARP7 HNRNPR SSRP1 PSMD11 TRIM21 RPSA THOC3 RPL19 MT-CO2 CNN3 LRRC59 CAD EDC3 FOXC1 EEF2 EXOC5 CDK1 RACGAP1 CTTN DNAJA1 PRRC2B TCOF1 ZBTB11 DHX37 FHL3 ZNHIT6 HADHA MRPS2 SNTB2 RTRAF RBM17 EIF4E2 PPP1CA KRT6A RFC5 TARS2 TIAL1 MARS1 SNRPD1 SF3A1 WDR82 MAGOH KARS1 OXA1L LRRFIP1 PLEKHA5 TUBB4A AKAP8L PRPF6 TRMT10C ZFR SFXN4 EIF3E RPL36 ZNF787 BMS1 U2SURP ZNF512B HEATR1 GFM1 DDX20 NIFK RBM8A CBX4 ELAVL1 NEFM FAM120A SF3B4 RPL4 SRPRB ABCF1 USP39 MRPL4 SRSF3 KRT10 SPTLC2 LIMA1 FANCD2 CAPRIN1 LUC7L MCM4 LTF MBNL1 MYL12B PES1 RNPS1 DBT CNN2 ZNF629 TUBB4B POLD2 TUBB8 HNRNPH1 SNRPB2 AIMP2 HNRNPH2 DDX18 ABCB7 RRP12 RPL15 SPTLC1 TUBA1A KRT9 ATP5PO NAP1L1 TFIP11 DDB1 MRPL44 SDHB FHL2 MYH14 GRWD1 COPB1 GTPBP4 DIS3 LARS2 TUBA1C KPNA2 NUCLEOLIN GNL3 RPL24 YTHDF2 RDH11 HNRNPA1 CBS PDCD6IP SF1 AGK ERAL1 RPL9 KRR1 YLPM1 RPL10A HNRNPD KPNA1 PFKL ARCN1 DHX30 SLC25A6 EIF3F UHRF1 NUP153 NUP160 HSPD1 PTCD3 TPM1 ATAD3A SF3B6 RPS8 RPL36A CPSF1 ZC3H14 BUB3 RPL35 NOM1 PRPS1 NOC4L ATP2A2 ACIN1 IPO5 SRP14 EIF3C RFC2 PLBD2 EIF3B TPM4 NUBP2 RPS7 ATP1A1 PPP6C TMCO1 RAN RPL11 MCCC2 LRPPRC RPS23 PIP5K1A MAGED2 NEFL RPL18 SNRPA SF3A2 RPL21 THAP11 CASC3 KRT2 NUP85 TIMM44 DDX23 STAU2 RBFOX1 RCN2 RMDN3 PSMD1 ELP1 TNRC6B PSMC6 BYSL ERCC2 KHSRP UPF3B PRDX4 MTREX YTHDC1 RPS18 RPS26 SSR4 MRPS26 SMU1 RPS6 ZCCHC8 LAS1L SAFB MPHOSPH8 SLC25A1 MRPS27 PAXBP1 ATAD3B SRBD1 WDR74 MTCH2 GLB1 IPO8 ZRANB2 FASTKD5 ZRSR2 TMEM33 SEC61A1 MTDH FARSA SLBP VDAC3 RAD50 DNAJA2 OTUD4 CTNND1 MTCH1 PIGS NCAPG DDX50 RNGTT MRPS22 H2AC20 PSMD6 RPL10 SCAF1 SRRM1 MSH2 NCOA5 AGPS ALDH1B1 CLN6 RFC1 RBMX HDAC1 PPP1CC PPAN-P2RY11 CTPS1 TUBB6 GEMIN5 HIGD1C EIF2S1 EEF1B2 HNRNPA0 TOMM40 HNRNPA3 MSH6 PFKM PHF5A NDUFV1 NCBP1 PCBP1 RIOK1 RBM15 NSUN2 NUP155 SSB PUM3 RCC1 HSP90B1 EEF1G MYO5A U2AF1 ALDH1L2 TMPO SLAIN2 XRCC6 RPL23 ZC3HAV1 ACADM SCAMP3 MYH9 SF3B1 LDHB SMARCAD1 NDUFS3 ILF3 UTP15 SUGP2 PURA DNAJC10 NCDN C1orf35 ZW10 RPS15 CHERP GART DKC1
